Paper: PMC7400413
Source: Rummagene, which extracts columns of genes from supplementary tables. Genes are given as human symbols even where the study used another organism, and not in the table's order.

Column: biomedicines-08-00231.nxml--Cytokine
Caption: non-atopic phenotype, typical of adults who present many comorbidities, such as smoking and obesity. **Table 1**  Main cytokines involved in the asthma–obesity link [11]. Cytokines above the separation line are involved in Th2 response, while cytokines beneath the line are involved in Th1 response. Abbreviations: TSLP, thymic stromal lymphopoietin, IL, interleukin, MCP-1, monocyte chemoattractant protein 1, IP-10, interferon-γ inducible protein 10, TNF, tumor necrosis factor, IFN, interferon, TGF, transforming growth factorAlarmins(TSLP, IL-25, IL-33)IL-5IL-4IL-13MCP-1 (CCL2)IP-10(CXCL-11)TNFIL-1IFN-γTGF-βIL-17IL-6
Genes (8): IL13, TNF, IL6, IL1B, IL5, IL4, IL17A, CXCL10
